Gene lists read by software from the paper's tables and supplementary files (Rummagene). Names were converted to human gene symbols, whatever the organism studied; row order is not kept.

Genes (5): AURKA, GLA, PGAP3, SPATA4, UCP1
Column: 13062_2019_Article_240.nxml--Gene
Caption: we calculated the age-corrected hazard ratio between samples that are in regime ‘0’ and ‘**1**  Top 5 genes with the highest hazard ratioSPATA4UCP1AURKAGLAPGAP3

Paper: PMC6507230
